Gene lists read by software from the paper's tables and supplementary files (Rummagene). Names were converted to human gene symbols, whatever the organism studied; row order is not kept.

Genes (8): ANPEP, CD14, CD22, CD24, CD33, CD34, CD44, FCER2
Column: 1471-2105-13-125.nxml--Unnamed_7
Caption: A male with genotype ABCD12**3**  Pollen haplotypes and their respective frequencies for a male ABCD1234 with tetrasomic inheritance0.17CDCD12CD13CD14CD23CD24CD340.14CD11CD22CD33CD44

Paper: PMC3439690
